Gene lists read by software from the paper's tables and supplementary files (Rummagene). Names were converted to human gene symbols, whatever the organism studied; row order is not kept.

Genes (9): CTNNB1, AKT1, EGFR, NRAS, MET, MAP2K1, PTEN, ERBB2, ALK
Column: jptm-2017-01-24.nxml--Gene
Caption: it is notable that the significantly frequent KRAS mutation is identified in non-hypermutated tumors (**Table 3**)  Recurrent somatic genetic alteration in colorectal cancer analyzed using next-generation sequencingPrevious studyTP53bKRASbAPCb,cPIK3CAbBRAFcPTENEGFRSMAD4bFBXW7bNRASMETCTNNB1AKT1ERBB2ALKMAP2K1

Paper: PMC5357760
